Gene lists read by software from the paper's tables and supplementary files (Rummagene). Names were converted to human gene symbols, whatever the organism studied; row order is not kept.

Genes (5): CXCL8, PIGR, RELA, TNF, TNFAIP3
Column: v1.xml-Table_3-Unnamed_0; v1.xml-Table_4-Principal_Component_Analysis

Paper: PMC4575253
